Paper: PMC12477047
Gene lists read by software from the paper's tables and supplementary files (Rummagene). Names were converted to human gene symbols, whatever the organism studied; row order is not kept.

Column: Table1.docx-0-Active_AMR_C4d-
Genes (27): AGMAT, ATP5IF1, CCL15, CTXN3, CYP2B6, EMCN, FAM151A, FMO1, GATM, HBA2, HBB, MDH1, MIOX, MRLN, MT1X, NDUFS8, PCK1, PTMS, SLC34A1, SLC34A3, SLC36A2, SMIM24, SORD, TMBIM6, UQCRB, XYLB, ZNF787

Column: Table1.docx-0-Active_AMR_C4d
Genes (29): AKR1B10, AKR1C3, ATP5PO, CALR, CCL13, CYBB, CYP4F11, EIF1, FCER1G, GCLM, GMFG, GNG5, H2BC3, HINT1, HSPA5, MARCO, MT1G, MT2A, NDUFB4, NOP10, NQO1, PDIA4, PRDX1, PSMA4, S100A8, S100A9, TYROBP, UBD, VNN1

Column: Table1.docx-0-Acute_TCMR_grade_1B
Genes (25): ANGPTL4, ANKDD1A, BLK, CD79A, DERL3, FCRL5, FPR1, IRF4, JCHAIN, LAX1, MS4A1, MZB1, PDK1, PIM2, POU2AF1, PRDM1, SLPI, SPAG4, TENT5C, TNFRSF17, TXNDC5, XBP1, ZBP1, ZNF215, ZNF534

Column: Table1.docx-0-Acute_TCMR_grade_2A
Genes (27): ADAMTS2, APOC1, C1QA, C1QB, C1QC, C3, CCL4L2, CD163, CDH6, CLDN1, COL1A1, COL1A2, CXCL11, CXCL13, FCGR3A, FKBP5, FN1, IFITM1, IFITM3, LCN2, LTF, MS4A4A, MVP, NNMT, SERPINE1, SLC1A3, VSIG4

Column: Table1.docx-0-Chronic_active_AMR_case_1
Genes (27): ACP3, ACSL6, AGXT, AMN, AQP7, CAPN12, CLCNKA, CLCNKB, CNTNAP3B, EFHD1, EPHB3, ETV4, FMO4, GGACT, GHDC, GP2, GPT, HSPA1A, IFITM10, IRX1, KLK1, MROH7, PAPPA2, PLCH2, SLC33A2, SLC9A3, WNK4

Column: Table1.docx-0-Chronic_active_AMR_case_2
Genes (27): AOC1, APOC3, BSG, CALML3, CTSV, CYP17A1, EPO, FABP1, FGB, GRP, GSTA1, GSTA2, LEAP2, MT1H, NCAM2, OLR1, PCDH10, PRAP1, PRELP, RBP4, RHCG, SCNN1G, SERPINA5, TLDC2, TRIM50, TRIM6, VTN

Column: Image1.pdf-0-LMOD1_CNN1
Genes (30): ACTA2, ACTG2, BATF, CCL19, CYP4F3, DES, DGKA, DNAL4, EDDM3A, FAM78A, IL7R, KRTAP13-3, LYZ, MT1H, MYH11, NKX2-8, NODAL, NOX1, PIPOX, PLA2G12B, PNMT, POSTN, RAB36, RHOF, SLC13A2, SPANXN2, TM6SF1, TMC8, TSPAN19, TYMP

Column: Image1.pdf-0-PAPPA2_ACPP
Genes (29): ACTN2, ATP6V1C2, CABP1, CALB1, CHI3L2, CHIT1, CIB3, EHD3, EMCN, GP2, HECW2, IL33R, JCHAIN, KDM5D, KIFC1, LCN2, LYZ, MMP9, PADI2, PLAT, PRDM14, RAB3B, REG1A, REN, RHCG, SLC26A7, SLC4A1, STC1, SYNE1

Column: Image1.pdf-0-IN080B_GIPC2
Genes (33): ALDOB, CLEC18A, EAF1, EMC6, ESRP1, FGF1, FXYD4, GPX3, GSTA1, HPD, KLHL17, MT-CO2, NLRP11, PCOLCE2, PLCD4, PLG, PPP2CA, PTPRQ, PVALB, RAD23B, RANBP3L, RNF152, S100A2, SCNN1G, SLC12A1, SLC38A3, SLC39A5, SLC9A4, TEFM, TFAP2B, UMOD, USH1C, WT1

Column: Image1.pdf-0-PLATEHD3
Genes (30): AGXT, ENAM, ERMN, FADS6, GC, GP2, IL13RA2, IL33R, KLK6, NKX2-5, OLFM4, OR10A6, PLEKHD1, PMCH, RBP4, SDCBP2, SFTPD, SIM2, SLC12A1, SLC5A1, SLC7A13, SOST, SSC5D, TCERG1L, TLL1, TMEM222, TNFRSF13C, TNNI1, UMOD, WT1

Column: Image1.pdf-1-Unnamed_0
Genes (35): ABCG2, ADTRP, AFAP1L1, ALDH4A1, ALDOB, BARX2, BHMT, CLOCK, CPB2, CRYM, DCAKD, DEFB125, ESRRB, FREM1, GEMIN4, GPD1, HBM, HOXD11, ISL2, KHK, LCN6, MAP3K14, MUSTN1, NBPF1, PAH, PASD1, PLPP2, PPP2R2B, RNF43, SLC22A6, SLC4A4, TMEM231, TUBA1A, UGT2A3, ZBTB2

Column: Image1.pdf-1-Unnamed_4
Genes (32): AGXT, AKAP8, ARHGAP17, CHD9, DMXL1, EGFLAM, FAM151A, FOLH1, FXYD3, HABP2, IL2RG, ISL1, KLHL29, MAP2K6, MAP2K7, MCCD1, MYCN, NEFH, NRM, PCDHA5, PLCH2, PTPRJ, RBM19, REN, RFX6, RNASE11, RNF212, SEMA4G, SH3GLB1, SLC5A1, TMA16, WNT10A
